Paper: PMC12546745
Source: Rummagene, which extracts columns of genes from supplementary tables. Genes are given as human symbols even where the study used another organism, and not in the table's order.

Column: 41598_2025_20784_MOESM1_ESM.xlsx-PLS-SYMBOL
Genes (961): PYGO1, MYH7, HPS4, PCP4L1, GLIS1, MAD2L1, ROR1, SERTAD2, KCNAB2, ZNF396, IL17RA, MYNN, ENTPD6, NR2C2, TRAF5, SLC27A5, LYSMD3, COX7A1, IGFBP2, FUZ, TNFSF12, LMAN1, ACIN1, ZNF100, MANSC1, PITPNC1, TMEM168, CPSF3, PECR, CLK2, ZNF503, CDH26, GOT2, FJX1, DAGLB, ZNF227, CLYBL, P2RY1, CEP164, DNLZ, APC2, MORN1, GAL, ELMOD2, ARL4A, HEG1, NCAPH2, ZNF333, TXNDC16, XRN1, COG2, POU6F2, ZNF688, SLC10A4, DTNB, ING2, DHRSX, NUDT16, BTBD8, DNAJC5, MYBL1, DENND4C, CHLSN, TLE1, TK1, KLHL21, RNF187, YEATS4, RNF6, STAT3, NPY1R, PASK, TTF2, RBMS2, CNTN4, NDP, ZIC1, NAGK, CDK5RAP1, RFC3, CYP1A2, TMEM203, ZDHHC2, AP4E1, OSBPL3, GXYLT1, RGS14, CDKN1A, TADA1, SDK1, HSDL2, SLC7A6, PDYN, ERLIN2, AKAP13, KCND1, MMAA, SPRY1, ULK1, AFAP1L2, NBPF3, MAL2, PSME4, FAM20B, FZD8, H1-1, NPNT, CMPK2, SNRPD2, SLCO1C1, DHTKD1, NRN1L, SRSF6, ATP11B, VPS54, BMERB1, MYBPHL, KALRN, DGKA, ZNF107, MSL1, USP47, SUPT5H, HSD17B7, TET1, HTR2C, POU3F4, CADPS, DEFB1, MITD1, ACOT13, S100A14, VCP, MCM9, TTC36, DIXDC1, KDM5A, TLK2, EMX1, TTC5, LARP1B, TGFB3, MACROD2, NCAM1, PCYT1A, NNMT, AFF2, LGALS4, C1QL2, RNASEL, POLG2, SLC25A23, ZNF334, BCDIN3D, UBE2D1, NMNAT3, RMP24, LATS2, TUG1, PPP2CB, AVPR2, STK17A, LTAP1, TCERG1L, LRRC39, MRAP2, CACNA2D1, LTV1, IARS2, RPS6KA5, U2AF2, GASK1B, AHCYL1, RAP1GAP2, RUVBL2, ZNF541, ADAMTSL1, FAM89B, CEP63, MAP3K5, RNF138, ALG6, ZNF605, SUZ12, HGS, MED20, PAM, MED31, LARP4, SPON1, NECAB3, PCOLCE, GPR26, OGG1, RAB9A, PLXNA4, HAUS8, CCNO, FNDC3B, TTI1, ELP4, FAF2, MET, AKR1C1, NUDT18, CAST, ENC1, MRPL39, DGKB, MAD1L1, CCDC68, GPR180, OSBPL11, CTXN3, COLEC12, YLPM1, OTUD6B, HIRA, GHR, CSTPP1, RTN4RL1, LPL, USP6NL, HOMEZ, OPRM1, TSHZ1, ZNF211, SLC34A3, AP1S1, CHD1, SGCE, DDX10, FHL2, WDFY1, ZNF250, GSTM5, ZNF398, UGGT1, DST, ICAM5, TRIM3, MAPK14, PARVA, ATF6, ARHGAP42, LRRN1, EFNA3, PPIG, METTL6, BFSP1, PDE1A, TMEM65, PPP1R3D, SREK1IP1, MRPS2, SOX4, UBE2J1, ARFGAP1, HPS6, GPR150, TMEM184C, NSDHL, ARFIP2, LMBRD1, PDGFD, UXS1, SDCBP, ZNF420, C3orf70, CCKBR, CASP8AP2, BCL2A1, PAPOLA, NDRG1, SGPL1, PLAG1, NXF1, KCNK6, PGGT1B, RAB1B, ZXDA, LPP, ATP6V0A4, TMEM132E, BSPRY, TIGD2, PCDHB15, PPP4R2, TM7SF3, PHACTR2, PCDH7, PHF14, ZNF518B, PRKAR1B, CLASP2, RBBP9, SLC27A3, PRSS1, IKZF5, CD38, ADRA2C, TTC39C, OAS1, ATP2B3, DHDDS, NANOS3, IGSF11, ULK2, PKN2, FBXO8, MYO15A, CD226, PTHLH, ZNF84, PIH1D1, PDCD1, INSYN1, TCEANC, ZHX3, RPL23, ZNF518A, DMXL1, ZNF440, SPTLC1, CIAO1, SPATA2L, FHOD3, POPDC2, GALNT5, TAF4, SORCS3, SEMA3D, ZNF69, SLC26A11, HTR4, DGKG, ASNSD1, GAD2, ZIC3, TAS2R50, NUCB2, PARP3, ZNF622, SPG7, CPLX3, GDPD5, AMPH, TAB2, DNA2, NUP155, PRKD1, THAP2, GBE1, ZNF215, LEFTY1, KCNG1, TM6SF2, RLIM, ZMYND10, SH3PXD2B, TFEC, SAP30, BDP1, ISLR, BICD1, CSGALNACT1, PIK3C2A, THUMPD3, SERP2, SMARCD2, LGI2, STX12, ZNF510, HEXA, PPP3CB, UBA2, DEPDC4, SNX5, ITPRIPL2, TRAF2, NRXN3, IPO9, PRRC2C, ELOVL5, PSMD5, PHF3, STARD4, NQO1, KCNA5, MEIS2, KIAA1958, BMP8B, ZNF846, IVNS1ABP, CHIC2, MLF1, ACTC1, LRRC58, RNF145, SSBP3, EIF4E1B, CYSLTR1, ETV5, EVPLL, TIAM2, MYL6B, ENTR1, TIMP4, GFPT2, SMPX, AGBL5, FAM76B, ARMC8, SLC30A7, MBOAT7, FSTL5, SYT4, AKR7A3, CASC3, WDR24, ZNF418, CENPP, CBLN2, MDH1B, CHRNB1, AMZ2, ATP11A, TRAM1, GNL2, KCNH5, SYT12, KIRREL3, SRSF3, WFS1, KATNA1, CCDC3, TRMT2A, ZNF831, KCNMA1, CPEB4, VPS26A, POU3F1, TSHZ2, GTF2H3, SDR16C5, MAD2L1BP, ZCCHC24, VGF, MYO1B, ARHGEF26, GTPBP1, SGPP1, ARNT, SMC3, KCNJ12, FAM120A, PPP2R1B, RIT2, BCL11A, SLC22A5, LDB2, PCDH11X, PPP1CC, DENND2A, ZNF101, TOR1B, SFMBT1, MAP3K10, GPR15LG, LRRC8C, ESCO1, ST8SIA4, UBTD2, PCF11, ADCK5, RRAS2, ZNF165, PMS1, NRIP2, UNC93B1, RFX7, JAKMIP2, NACA2, INTU, RPA3, PIM3, LACTB, BCR, UNC5A, CMYA5, RFPL2, COL7A1, KLHL35, MED13L, NETO1, ZNF235, PRKG2, NKAIN1, PKP3, SOS1, GORAB, C6orf120, HAUS4, RIPK1, RBM10, TACR2, KLHL29, MAML2, TNKS2, SLC22A3, GRM1, PGM2, MACROH2A1, PNO1, RCC2, CYP20A1, ECD, ALG10B, PLA2G12A, ZNF557, MEF2D, CD164, DAP, SLC30A4, UTP3, HSD17B11, BAK1, GALP, SEH1L, FBXL2, BID, SLFN11, ZNF428, DGKD, ISG15, RMI1, RBM22, ANKRD42, TTC38, ENOX1, ZCCHC2, DYNLL1, DDX51, DDX41, BAALC, RSRC2, PCSK4, SMYD5, RC3H1, RASGRP2, ID4, SHC1, FAT3, SURF1, ABLIM1, NR3C1, LRRTM1, IL17RC, USP1, PSMB4, TBL1Y, EEA1, TMEM143, BCL11B, KCNK15, TCF4, PIGH, SRP54, EXOSC8, OCIAD2, C11orf96, ZMIZ2, SLC15A3, PRPH, COBLL1, FAM3C, CCNT1, WNT3, SSBP2, OR1E1, MCM6, LMO3, PRR7, GRM8, RAMAC, POLA1, NBR1, TMEM177, ATM, NHLRC1, RASSF8, MTHFSD, TCL1B, MYH10, GEM, VSTM2L, RNASEH2B, GRK6, CHST9, ZCWPW2, HDGFL1, ZNF709, CCDC6, CPXM2, PARK7, MAPKAPK5, RPS6KA6, TIGD4, MINK1, MKKS, MARCHF3, CFAP263, CRLF1, C11orf71, SULF1, DBX2, RLIG1, PTPRZ1, ASPHD1, SEMA4G, PID1, TMLHE, MDH2, KCTD4, RASL11A, RAB3C, RASD1, PLAAT1, SLC26A2, OSCP1, NINL, BCLAF1, CNTN6, PCDHB13, VPS16, BFAR, IGFBP6, SPON2, C1orf53, MCM3AP, WNT10A, RNF115, EGR1, MIPEP, ACAP2, B4GALT5, TEKT4, BMP2K, HNRNPH1, H2BC14, PHLDB3, MDH1, TUBA1B, TLCD4, SHOC2, FBF1, CACNA1G, ANKRD13C, ZNF70, GGCT, PLCE1, GLCE, ZNF99, PCDH10, ALG10, ANAPC5, SERPINB1, NFIA, ZNF441, TRPS1, BAZ2B, UNC5C, CASP9, UBE2O, RPA4, ITPR2, DUSP19, MED11, GMNN, BIRC6, ZHX1, IFT140, PMS2, CALU, ABCG1, CNTNAP5, ITGA5, PTPRS, SV2C, SNX16, EFHD2, CNOT6, NECAB1, VWA5A, PLK2, CSNK1A1, ADAD2, SNAPC1, LMO1, MAP1LC3B, TP53I3, INCA1, NLRP3, ANKFY1, KPNB1, ACVR2B, RHO, GPR162, PRIM2, AKR1C4, ZNF154, PDZRN4, PTPRO, TRAM2, PARP8, ZNF202, CD86, PGBD4, PRMT2IP, FBXL15, ERCC6, NAT10, FANCL, APOO, RREB1, LCP2, CYC1, PRPS2, KDM3B, NNAT, TGFBR1, CTSC, BRD9, TRIP4, COMMD2, FLT4, MGAT5, ZNF471, FANCM, SCN4A, GMEB2, STK33, ATF3, SEC61B, ZBED1, PCDHGA3, RNF38, ZBTB48, NUDT14, ZNF549, NPL, CCZ1, SLC22A10, EPCAM, ATP6V0A2, IGF2R, IFT74, POGZ, KRT19, DPY19L4, HIPK3, ECM1, IFT25, PFKFB2, FNBP4, MAPK7, TMX1, CLDND2, SNRNP40, SMC2, CRYM, XRN2, ELOVL6, ZNF419, ID2, SRGAP1, NPTX2, NAA15, ZNF808, AP2B1, RPAP3, EFNA2, KDM6A, NBPF10, DHX29, UBTD1, NDUFA7, BROX, UBAC2, SPEF1, HES7, ZNF439, PDE4DIP, TRAPPC6A, NPTXR, CDC16, PCDHB4, ZNF468, RFPL1, UPF2, ANAPC16, SLC16A13, HM13, LXN, VWC2, EFCAB7, TTN, MEA1, PDCD5, SNCAIP, DDB2, RNF123, MBD2, LRRC1, WDSUB1, SULT1A1, MUTYH, OLFM1, LAMB3, SLC38A3, MACROH2A2, HSPB8, ZNF394, ZDHHC21, CDKAL1, OLR1, SNX27, WWTR1, SLC30A1, COXFA4, DOCK7, C19orf18, OSTM1, NUP214, OLIG1, MAP4K5, BLTP1, FOXO4, RBBP6, RDM1, ZGPAT, RAPGEF2, LAMA3, MRPL9, PLCXD3, NWD1, PDCL3, PKIA, FGD6, FAM110A, NBPF11, DNM3, GLDC, PTPN5, LIX1, DEPDC1, DNAJC13, TMEM63C, MANF, AEBP1, IER3, ZNF521, NYX, DDX18, COL27A1, PABPC1L2A, TMEM150C, ZNF677, CCNT2, HHAT, ARHGAP12, ZNF121, TMEM161A, POFUT4, MAP7D3, ZNF283, FOXP2, KRT10, BMP10, C1QTNF6, SMPD3, CPN2, SAP18, CALB1, TP53INP2, TMEM91, KCNK2, RBM4B, RPL36AL, HOMER3, RIMKLB, LIMK1, RHOF, ELN, GZF1, GAB4, LGI1, NEURL2, MAST2, BHLHE41, FLNB, ELAC1, ADAMTS9, RPL6, PCDHB16, MRPS5, ME1, VAT1, ZNF285, PRRX1, ATCAY, CASP6, SOCS4, TLCD5, CDK5RAP2, MINAR1, GBP3, CTSK, NELL1, MARK3, MGAT4C, FAM76A, POLR3A, USP18, CLPS, CPNE3, ZC3H12C, SLAMF7, RASD2, PMEPA1, JAK2, MGP, TRIM15, SLC2A10, SLIT3, SETX, SLC15A2, CRYBA2, STRADA, PRRT2, PRR15L, ITGAX, CYP51A1, INSIG1, GALNT10, PAN3, NR0B1, PRR11, LEPR, GABRE, PLEKHF2, CMTM5, LIX1L, LDLR, SYCP2L, HCN4, NOP10, PCP4, GABPA, CHRM5, SMAD2
